Paper: PMC9316521
Gene lists read by software from the paper's tables and supplementary files (Rummagene). Names were converted to human gene symbols, whatever the organism studied; row order is not kept.

Column: gels-08-00456.nxml--Code_1
Caption: were analysed, and initially, 49 NE formulations were prepared for investigation as shown in **Table 1**  Various ratios were used for the preparation of the initial 49 formulations of TAM in a nanoemulsion (NE) based system. The oils used were olive and sesameF1F2F3F4F5F6F7
Genes (5): ATP5PF, F2, F3, F5, F7
